Paper: PMC10039806
Gene lists read by software from the paper's tables and supplementary files (Rummagene). Names were converted to human gene symbols, whatever the organism studied; row order is not kept.

Column: IJCLP2023-2291156.nxml--Gene
Caption: four sites were hypomethylated. All the sites were then mapped to the genome sequence (**Table 2**)  Fifteen aberrantly methylated CpG sites and the mapped geneHLA-CKDM5DLOC284551PSD3—PDIA6NUDT1AJAP1
Genes (6): AJAP1, HLA-C, KDM5D, NUDT1, PDIA6, PSD3
